Paper: PMC13773873
Gene lists read by software from the paper's tables and supplementary files (Rummagene). Names were converted to human gene symbols, whatever the organism studied; row order is not kept.

Column: v1.xml-Table_2-TARGET_GENE; 43856_2026_1718_MOESM4_ESM.xlsx-Data_3_-_Targeted_CMR-Unnamed_1
Genes (7): CD14, HLA-DRA, CD163, CCL2, CCR2, CX3CR1, FCGR3B
